Paper: PMC9939231
Source: Rummagene, which extracts columns of genes from supplementary tables. Genes are given as human symbols even where the study used another organism, and not in the table's order.

Column: CAM4-12-3185.nxml--Target_genes
Caption: inhibiting dozens of target genes, demonstrating the extensive and universal functions of miR‐204‐5p (Tables **1**)  Coding RNA target genes of miR‐204‐5p14–3‐3zetaAKT1ANGPT1AP1S3ATF2ATG3ATG7BCL2BDNFBIRC6BRD4CCND2CDC42CKS1BCOX5ACREB1CXCL1CXCL12CXCR4E2F1EBF2EGFREPHB2ERBB3EZRFAPFOXA1FOXC1FOXM1FOXO1GPRC5AHDAC1HER‐2HMGA2HNRNPA2B1HOTTIPHOXA10IGFBP5IL11JAK2KHDRBS1KLF7MAP1LC3BMAP3K3MCL1MDR1MEIS1METMMP9MYCNNFκB1NOTCH2NTRK2NUAK1PAKTPCNA‐1PHOX2BPI3KPIK3CBPTENPTPN11RAB22ARACGAP1ROBO4RRM2RUNX2SIRT1SIX1SNAI1SNAI2SOX4SPDEFSTAT3STAT5ASUZ12TAB3TCF12TFAMTFAP2ATGFBR2THBS1TRAF1TRPM3USP47XRN1YWHAZZEB1ZEB2ZNF521ZWINT
Genes (82): AKT1, ANGPT1, AP1S3, ATF2, ATG3, ATG7, BCL2, BDNF, BIRC6, BRD4, CCND2, CDC42, CKS1B, COX5A, CREB1, CXCL1, CXCL12, CXCR4, E2F1, EBF2, EGFR, EPHB2, ERBB3, EZR, FAP, FOXA1, FOXC1, FOXM1, FOXO1, GPRC5A, HDAC1, HMGA2, HNRNPA2B1, HOXA10, IGFBP5, IL11, JAK2, KHDRBS1, KLF7, MAP1LC3B, MAP3K3, MCL1, MEIS1, MET, MMP9, MYCN, NOTCH2, NTRK2, NUAK1, PHOX2B, PIK3CB, PTEN, PTPN11, RAB22A, RACGAP1, ROBO4, RRM2, RUNX2, SIRT1, SIX1, SNAI1, SNAI2, SOX4, SPDEF, STAT3, STAT5A, SUZ12, TAB3, TCF12, TFAM, TFAP2A, TGFBR2, THBS1, TRAF1, TRPM3, USP47, XRN1, YWHAZ, ZEB1, ZEB2, ZNF521, ZWINT
